Paper: PMC8201685
Source: Rummagene, which extracts columns of genes from supplementary tables. Genes are given as human symbols even where the study used another organism, and not in the table's order.

Column: 13058_2021_1444_MOESM6_ESM.xlsx-Sheet2-Unnamed_1
Caption: was performed twice using a total of 4 individual mammary reduction samples. 3–4 × **1**  Additional file 6
Genes (39): ANPEP CD14 CD19 CD2 CD22 CD24 CD27 CD28 CD33 CD34 CD36 CD37 CD38 CD4 CD40 CD44 CD46 CD47 CD48 CD5 CD6 CD7 CD9 CR1 CR2 DPP4 ENTPD1 FCER2 FUT4 GP9 ITGA1 ITGA6 ITGB1 ITGB2 MME PECAM1 PTPRC SPN TNFRSF8

Column: 13058_2021_1444_MOESM6_ESM.xlsx-Sheet2-Unnamed_5
Caption: was performed twice using a total of 4 individual mammary reduction samples. 3–4 × **1**  Additional file 6
Genes (51): B3GAT1 C5AR1 CD109 CD53 CD55 CD58 CD59 CD63 CD69 CD70 CD72 CD74 CD80 CD81 CD83 CD84 CD86 CD93 CD99 CEACAM8 CSF2RA CSF3R FAS FCAR FCGR1A ICAM1 ICAM2 ICAM3 ITGA5 ITGAE ITGB3 KIT KLRD1 LAMP1 LAMP2 LIFR LILRA5 LRP1 NCAM1 NECTIN2 NT5E PLAUR PSG1 SELE SELL SELP SEMA4D SEMA7A TFRC THY1 VCAM1

Column: 13058_2021_1444_MOESM6_ESM.xlsx-Sheet2-Unnamed_9
Caption: was performed twice using a total of 4 individual mammary reduction samples. 3–4 × **1**  Additional file 6
Genes (54): ABCB1 ALCAM BSG CCR3 CCR5 CCR6 CCR7 CD151 CD163 CD164 CD177 CD180 CD200 CD209 CD226 CD244 CD40LG CDH5 CTLA4 CXCR1 CXCR3 CXCR4 F3 FASLG FLT3 GYPA IFNGR1 IGF1R IL1R2 IL2RB IL3RA IL4R IL6R IL6ST IL7R INSR KIR2DS1 KLRB1 L1CAM LY9 MCAM MRC1 MUC1 SDC1 SELPLG SIRPB1 SLAMF1 THBD TNFRSF13C TNFRSF1A TNFRSF4 TNFRSF9 TNFSF8 TSPAN7
